Source: Rummagene, which extracts columns of genes from supplementary tables. Genes are given as human symbols even where the study used another organism, and not in the table's order.

Genes (5): MEF2C, MMP13, RUNX1, E2F1, CYP1B1
Column: fimmu-13-991346.nxml--Gene_ID
Caption: only those that have altered expression in inflamed colon as determined by RNA-Seq ( **Table 3**)  Expression changes of miRNAs and their regulator transcription factors in the inflamed colonDownregulated transcription factorsHNF4AKLF4KLF5MYBGRHL2E2F1Upregulated transcription factorsSNAI1PELP1TGFB1NFKB1TWIST1SPI1NOTCH1CEBPB

Paper: PMC9513375
